Source: Rummagene, which extracts columns of genes from supplementary tables. Genes are given as human symbols even where the study used another organism, and not in the table's order.

Genes (5): ANG, C6orf15, FUS, IFNG, PLOD1
Column: v1.xml-Table_5-Unnamed_0

Paper: PMC3175695
